Gene lists read by software from the paper's tables and supplementary files (Rummagene). Names were converted to human gene symbols, whatever the organism studied; row order is not kept.

Genes (850): ADAMTS6 PRCP SNX3 SLC35B4 NAMPT HEPACAM UNC5B TWSG1 FBXO22 RAB9A TTC28 UHMK1 PDCD5 PIP4P1 CELSR1 TRERF1 OAT STAM2 CLTC MCUR1 FBXO3 RNF44 GANC PWWP3B MAN1A1 SLC7A11 VMA21 NDRG2 ANKRD17 SLC9A8 RFLNB FAF2 INTS8 NUP155 NEXMIF KIF2A BSDC1 EGFR SMIM7 IL5RA SMAD4 PLEKHG2 SLC30A7 ZCCHC17 SERINC4 DDI2 USP3 PPTC7 NDNF FMNL2 NHSL2 POLR3A WBP11 RAB21 PPM1G CSRP1 TMEM80 XPO6 PARP9 MSANTD2 RBM28 SYT2 C19orf12 KIAA0232 PPP1R16B BCL7A SKAP1 ARHGEF28 INTS7 CPS1 SMIM14 GINS4 SRCAP ANP32E HACD3 DCTN4 DLX6 BRD7 GJA1 PWP1 BOLL YAP1 ZKSCAN8 BNC2 HNRNPA0 C9orf152 PABIR3 CD2AP PCSK2 OSR2 SLC8A1 ATXN1L ARCN1 DUS2 TET1 PRR3 RSF1 COPZ1 MTHFD2 BBIP1 ZNF143 RAE1 EXOSC2 LCOR RRBP1 CPSF6 CFAP418 SYT16 RC3H1 API5 NECAB1 DDX5 FGF14 PPP6C ZBTB39 EPS15L1 SGIP1 RPAP2 CYP2R1 SLC28A3 PAXBP1 CD226 WDFY1 RUVBL1 GPR173 NAP1L1 REL LMBR1 ARHGAP5 ITSN1 RAB43 ANKRD13C GPATCH8 TBCK EIF2AK2 SPATA6 ARSD MRPL4 NSF CREBL2 ENPP5 PTBP1 RTL9 CBX3 ENPEP MAP2K1 BPTF GASK1B CDKL5 HNRNPA3 IFI44L CTDSPL2 GSK3B CXCL14 VEGFA SOHLH1 FRK KCNJ1 STKLD1 ATP6V1B2 TAGLN2 RFT1 HINFP SRGAP1 OSTF1 TWF1 MARK1 EIF4E3 PPP1R9A IRF2 RCAN2 PTPRG LNP1 RAMP3 CAV2 MBNL3 MGAT4A RCN2 ITGB6 YPEL5 SUSD1 IL6ST ZNF654 TLE4 FAIM2 MTSS1 ARPIN DIO2 ZNF641 HYCC1 ADAMTS2 KLHL29 RPS27L DENND2C SLITRK5 ARL3 RAN DRICH1 TZMP1 SIKE1 USP6 THOC2 RPS6KA3 TBX18 DLG1 TNKS2 ZCRB1 ADRA2A SERP1 FLRT2 PBOV1 GGN NMT2 TIGAR RGR NDST1 TRAM1L1 MRPL52 JMJD1C RBMX ENY2 ATXN2 KCNK10 KLF3 MYO6 ANO4 ABHD2 TYW2 PTPRT CD93 APOBEC4 ELK1 GABRP ACVR2A CDHR1 ZNF264 SUPT20H CGN PANK3 ZEB2 BRI3BP ZNF599 CYP4X1 TG ZNF326 GRAMD1B RBM46 PRR14L SGCD CALD1 WWC1 PLXNA4 UNC119B SIM1 CNGA2 NEDD9 MMACHC SLC24A2 PDIK1L RBFOX2 KCNC4 PMP22 DNAJC13 TLDC2 SLC46A1 GNB1 MPZL3 DEFB132 IL18BP TRIM66 SUDS3 CBLB ADAR EHMT1 TCF4 APTX USP46 UBE2D3 DNMT3A ZDHHC14 MS4A1 ING4 ADA2 BAG2 PRKCE UST TOR1A SSTR2 RABL6 TPM4 XG RALYL RETNLB TMEM235 PICALM KCNJ15 VAPA DBF4 PTAR1 NCOA1 SF3B1 TRIM41 KPNB1 INKA2 IL10 IGLON5 SLC35E3 TXNDC8 MON2 RNF145 NKTR HTATIP2 KALRN SMAD2 ZFP36L2 TGFBR3 E2F3 OTUD7A SH3BGRL3 ZNF398 TRIM13 LMLN THBS1 PAX3 VEZF1 DLG3 DDX3X DNPH1 INO80D FOXP2 DHPS CEP78 CCDC6 MRPL42 UTP25 PGAM1 PAX6 PRR23D1 FGF13 MSTO1 C17orf78 SAP130 ZNF746 CDK14 TSEN15 ST6GALNAC5 SMCHD1 CCDC152 SCD ZNF536 RNF115 SLC10A7 EDA LIN7C KDM2B TEX2 ARHGAP20 LPP SMARCD2 SERPINB9 CCDC174 PPP2R3A ADAMTS16 EAPP PTBP2 G6PC2 CCND2 CCPG1 TRIP11 EML4 PRR23D2 GABRA4 SNX27 NBN ADCK2 CHTOP RICTOR ZNF44 ZFC3H1 PTPRB ATP8A1 CORO1C MRPL49 MMRN1 DGKH IMPDH1 ATP11C BCL2L2 OTUD1 SRSF1 PPP1R12B CRISPLD1 CRK NPAS3 HIF1A SUMO2 ONECUT2 CAP1 PIAS3 SNAP25 ASH1L BHMT SAP30L CADM1 FBXO42 NFASC HAND2 UGT1A4 PLPPR4 EARS2 COL25A1 EXOC5 PATJ MAX SAT1 CDH12 SRD5A3 HPRT1 PGM2 YWHAQ SLC23A2 WIPF2 HCAR3 SYT1 TADA2A KCNMA1 OSBPL6 CITED2 GCH1 MPRIP GTF2H5 HSPE1 OAS1 SERPINB5 PRKACB UPB1 CDK12 MEIS1 TRIM58 SETD5 KMT2E NCAM2 AP1G1 RIMS2 NLK TMEM167B INSM2 AP3S1 MAGEA12 NUDCD2 TEX9 SDAD1 SHISA6 IL22 RTKN2 NRSN1 USP50 GNAI3 WASF2 FOXP1 FAM107B RGS8 RET AQR GOLGA7 PHF24 SH3RF1 TGIF1 ARF4 FUT9 SCIN TBCCD1 FER CRIM1 ABCG5 DHRSX WT1 TUBA1B ESRRG GOLPH3 ENTPD1 ACVR1C TIPARP LSAMP STS CROT LRR1 ILDR2 TRABD2A HSDL1 WNK3 TTC5 MAGI2 PLEKHA1 ZNF559-ZNF177 ZNF512 ZMAT3 RGS17 CALCOCO1 SEC62 LRRC59 FIGN ZNF750 STEAP4 C11orf87 AKAP6 YOD1 RORA CYP11B1 RAP1A AQP1 LDLRAD4 CFAP299 NONO RYBP YWHAZ DLG5 FAM124A MAP4K2 MMD DMRT2 KCNJ6 TTF1 TRPC5 ETV6 OCLN ZNF141 NFATC3 NHSL3 ELK4 NBEA MGAT4C CELF6 HIVEP3 TRIM44 SYNDIG1L STMN2 TPBG MAP4 ZNF236 ELF1 PABPC3 MTPN AGPS GRM1 HDHD2 PCBP2 KDM5C CDK19 SELL NCKAP1 SLC25A53 TMEM200C MAP3K12 RNF213 STAT2 RHOT1 AGO1 SLC39A9 CACNA1C HACD4 SPART GRM7 SLC39A10 NOS1AP LRIT2 CASK JAZF1 SSPN JAKMIP3 CSNK1G1 DEDD DNAJC3 BTBD9 CRLF2 AZIN1 RCC2 COX11 RGPD2 PKHD1 GPR3 ADCY1 RAB3C CALM2 YTHDF3 NFATC2 ERBB4 FPGT KCTD3 SMG1 ZNF780B SLC35D1 ZNF280C AOAH TRAPPC3 ASXL3 USP54 DOLPP1 RBM25 DDX3Y CDR2 PIRT NSD3 ATP2B4 MED28 CD47 SPEF2 ABHD17C ARIH1 POGK ORAI3 MAGEA6 PDE3B SCFD1 MAGEA3 INTS6 ATF7 RFX3 SLC5A1 L3MBTL4 CAMK4 PLD5 DCC HK2 HACE1 ARHGEF12 ENKUR PLEKHA2 XKR4 SAMD12 NRAS FBXL20 HNRNPA2B1 NCF4 NECAP1 ASPN LRRK1 KTN1 CAND1 RPRD1A PLEKHB2 FAXC FAM91A1 F2RL2 BACH2 NRP1 GPR65 STRN SEC24C FKTN DLG2 LRRC57 YIPF6 PAX7 TTLL9 DPP8 NOTCH3 KMT2C LAX1 LCP1 PRKG2 KCND3 TMCC1 SMARCC1 FAM204A NFAT5 CALM1 PPP2R5A FAF1 SPRY3 TRMT5 PCDH9 FCAMR SYTL4 AAK1 CACUL1 VAMP1 CNKSR3 ZNF619 SF3B3 KCNA2 KSR2 BMPR1B FGD4 ZNF829 ZFP36L1 RLIG1 OAS3 COL6A3 PDE5A LEPROTL1 ERLIN1 KLHL42 PLAGL2 CSNK2A2 NID1 RELCH FGD2 PMS1 ADAMTS3 MAPKAP1 PRLR CBX5 RAB30 RSBN1L G6PD CYP2U1 MAP3K1 MAGEA2B SEC22B PTPRO ARHGAP29 PIK3C2A ANKS6 FERMT2 WBP1L MEGF9 ANKRD13A CCDC157 BMAL2 GRIN2B ARFGEF2 DNMBP ACSL3 MAML2 ZBTB37 APH1B TRHDE FANCG ZC3H14 TET2 UFSP2 LRRC46 SLC35E4 PCSK1 HOOK1 ZNF793 KDELR2 LRRC55 RSBN1 PIEZO2 UNC119 CD28 FERRY3 ZNF474 SLC44A1 ZNF827 DNAL1 NBDY MBD2 TMCC2 ALDH1A2 U2SURP YES1 SLC7A8 KRTAP5-7 OTUD5 SMIM3 ZNF140 SOWAHC PLA2G4F MAGEA2 ZBTB34 ING1 AFF1 RANBP3L APEX1 ADPGK KCTD16 ENTPD3 PSMB2 NLN SEH1L MSTN KMT2A RHAG UPF3A HSD3B1 ZNF891 PLK2 PPP1R3E SERPIND1 FST EPM2AIP1 ZBED8 RXYLT1 CAPRIN1 EFTUD2 STXBP5 MOSPD2 SERPINB8 SS18 RORB FRRS1L NEMF HNRNPR FERMT1 STXBP4 GK SERPINI2 RAB2B HERC3 BRWD3 IGFBP5 GUCY1A1 TKTL2 ZNF8 KCNB1 UNC79 SOAT1 LACTB HDAC9 PARVA STC1 SLK ARFIP1 ACTN2 SYT5 NPSR1 PRR23C TRIM56 FTH1 CWC27 AP3M1 R3HCC1L RIMKLA CEP63 NPAS4 CXCR4 HS3ST3B1 NETO2 VWC2 MARCKS SLC38A2 GLRA3 GRM5 CYP3A5 SLC25A25 C4orf33 NTRK3 PDLIM2 CPLX2 GFOD1 RPS6KA5 SLC17A7 PRDM11 SFXN5 NEDD4L MYH13 KMT5B
Column: media-9.xlsx-GENE_all-Unnamed_191
Caption: the total 64 miRNAs identified, 50 had targets commonly predicted by all three software (**Supplementary Table 7**)

Genes (335): ARF4 TRA2B ONECUT2 RNF44 SLC39A9 ACVR2A ARHGAP20 MED26 CXCR4 RBBP5 CREBL2 EIF4E2 GJA1 YES1 LACTB TFE3 AKAP6 PSMA7 PNRC1 ARSF DHRSX CCND1 PPFIA2 SERP1 ENTPD1 PDGFC ARHGEF3 TIPARP MXD4 MMD GPR85 PMP22 RAD50 ADAMTS7 DIPK1B SEC61A1 PLAGL2 RETNLB EML4 DCC DDX3X TMCC2 DNPH1 ACTN2 OSBP XPO6 GPR65 ASPN ADCK2 SERPINA9 PRKACB WDR48 SS18 HNRNPU APC SLC29A3 PDE5A CALM1 DMRT2 TEX2 ZNF326 CEBPZ ANKRD23 XG ANKRD13C FER NECAP1 FNDC3A TMCC1 CLTC MAGEA3 UNC119B NXT2 TLDC2 VPS35L LSMEM2 ADA2 CCPG1 MTPN SLC44A1 NIN PML SMIM14 HGF ASH1L ATP6V1B2 CBL NCF4 STMN2 RBM27 SRSF9 PDCD4 GREM1 SPRED1 FST MIPOL1 CRIM1 PGAM1 CAAP1 PKHD1 SLC25A25 HINFP GCH1 HMBOX1 TNRC6B CLOCK HP1BP3 PAFAH1B2 RUVBL1 CWC27 HSPE1 MTX1 FNDC3B PSMB2 RFX3 CORO1B ARPC1A SERPINI2 CTTNBP2NL GLIPR1L2 MGAT4A KAT6A TMSB4X CDK14 SERPIND1 GNPDA2 HACD3 PIK3C2A GSG1L PPIB PHTF2 KIAA0232 SLC38A2 GNPTAB TOX3 SYT1 MAP4K3 LMX1B PHF24 ETS1 RANBP1 STXBP4 GCLC NKAIN3 ITSN2 ENPP5 GPR3 GLUL TPM3 DACH1 FRK KCNIP3 CCND2 PPM1G PSMF1 IL22 MAP1A RAB21 CAP1 MECP2 THRB ZNF793 ATP11C YWHAQ EDN1 DYNLL1 TKFC RS1 DNAJC30 KDELR2 MAGEA12 NAV3 GPD2 TNKS2 MAP4K2 TRPS1 NETO1 RAE1 MEA1 TAB3 VPS37A ARHGEF28 SSPN MCTP1 TMEM135 TBX3 CSRP1 EXD3 PTPRT NFATC3 PPP2R3A ESRP2 DPYSL3 SMG1 KLF4 NSF FBXL20 FBXO33 SGIP1 GPR158 SH3RF1 PSKH1 HSDL1 MAGEA2B PBOV1 PBX1 MAX TNPO2 TWF1 TRAM1L1 DLG1 SULF1 APEX1 SRD5A3 CCDC6 NBN SMIM3 ATP2B4 TSPAN4 KAT6B ISL2 NDUFB4 RNF145 PRDM10 MON2 DPP8 OSTF1 MEX3C POTEF BOLL EEIG1 TOR1A TOMM70 GNB1 NDEL1 MAGEA2 C11orf87 TTC17 SAP130 BTAF1 PCSK7 FMNL2 EIF1AX HSD3B1 UNC80 API5 NCOA1 ZFP36L1 TBCCD1 GPR137C IL6ST MATR3 COL19A1 TMEM178A NLK ADPGK AAK1 MTSS1 ANP32E TMEM235 RBM46 IFITM2 DENND4C SPACA7 ACTB CALM2 KDM5C BSDC1 PTPRE GLCCI1 DDX3Y LCP1 SMIM2 OSGIN2 PPP2R5A ADIPOQ SLC71A1 ADCY1 IPO8 STAG2 MARCKS SETD5 PTPRA UTP25 MSTN PDIK1L RGS7 SRI MAML2 FAM124A GRM1 RTL9 SLC35B3 AFF3 SAFB2 SLC35E4 MAN1A1 SLC39A10 ZFP36L2 IQSEC2 MYO6 CPT1A PAXBP1 NLN HIGD1A KLHL42 CPNE8 SLC35B4 ZBTB41 GLCE GPATCH11 CORO1C NFAT5 STK39 CASK AUTS2 KLHL29 RBM26 ZNF474 ZNF281 NECAB1 ELF1 GTF2E1 CDH8 FAM107B ANKRD29 GRM5 KIF2A PSMG1 MAGEA6 RPL15 DLG2 PIP4P1 GOLPH3 RCC2
Column: media-9.xlsx-GENE_all-Unnamed_192
Caption: the total 64 miRNAs identified, 50 had targets commonly predicted by all three software (**Supplementary Table 7**)

Genes (29): WAC TBX19 CDC23 SRD5A1 PPP1R7 SYDE2 RHOBTB1 ZC3H12C ABTB3 PDZD2 CREG1 ODAPH PPT1 LATS2 CLOCK STX12 PTPN14 SATB2 ATF6 FZD3 FAM53B IL1RAP ZNF74 NUMB RIMS3 DCBLD2 NSF RNF144A PC
Column: media-9.xlsx-GENE_common-Ov_miRNA_EV_1
Caption: the total 64 miRNAs identified, 50 had targets commonly predicted by all three software (**Supplementary Table 7**)

Genes (38): SLC2A6 CREM MECP2 ZNF544 BAP1 POLR2C ATP2A2 SPATA13 SLC17A5 IPO8 CD53 DCAF1 TRPS1 FKBP14 RNF216 CREBRF VEZF1 RUNX2 SLC24A4 TFRC ADCY2 SYT9 TEX2 NCBP3 TXLNB DISC1 SYT14 PRKCA WNT10A STK32A PURB TAOK1 GIGYF2 MORC2 PLCXD3 CENPV ARID5A PRSS12
Column: media-9.xlsx-GENE_common-Ov_miRNA_EV_2
Caption: the total 64 miRNAs identified, 50 had targets commonly predicted by all three software (**Supplementary Table 7**)

Genes (65): CGN LRRC8B HIF1AN SERTAD3 HCN3 FOXD2 ZFYVE1 PCTP SGPL1 DHX33 SCARB2 ZNF704 ARHGEF39 KLF13 CDC37L1 SSTR3 ETS1 SPATA31D4 CAMSAP3 RFX3 OAZ2 AKAP13 SH3TC2 TBC1D16 TRAF6 IST1 MYT1 ACTMAP TRIL PMM2 DPH2 SEMA4D DDX54 RYBP KMT5C TYSND1 MAP2K7 GJC1 RUSC2 KLHL6 MSRB3 MSI1 ITGA8 SCN2B CCNJL CRB2 TNFAIP3 TSNARE1 BDH1 TMPRSS13 PIK3R5 TDG STARD13 UBE2R2 BMF TMEM161B NAIF1 IER3IP1 GTF3C3 RAB6B LRP4 PODXL NIPAL4 MAPRE2 MXD4
Column: media-9.xlsx-GENE_common-Ov_miRNA_EV_3
Caption: the total 64 miRNAs identified, 50 had targets commonly predicted by all three software (**Supplementary Table 7**)

Genes (5): GALNT3 HNRNPA0 DOP1B ANK1 MIER3
Column: media-9.xlsx-GENE_common-Ov_miRNA_EV_5
Caption: the total 64 miRNAs identified, 50 had targets commonly predicted by all three software (**Supplementary Table 7**)

Genes (10): CNIH4 PDE1C NCOR2 CNN1 RNF20 TSEN34 TENT4B ARK2C RAP2A NR4A3
Column: media-9.xlsx-GENE_common-Ov_miRNA_EV_6
Caption: the total 64 miRNAs identified, 50 had targets commonly predicted by all three software (**Supplementary Table 7**)

Genes (146): PPARA DGKH SCN5A CYB561D1 RASA4 LAIR1 RSL1D1 KLB NMNAT1 CLMN LYRM7 DCTN5 ZNF486 SLC35E3 HOOK3 SLC4A8 RPL28 TRIM56 RAB3IP SIRPB2 PTPN14 IPO9 HES2 CCDC125 FBLIM1 SCAI TSR1 COMMD9 ZNF483 TMEM213 IRF1 CWF19L1 DGKE KREMEN1 ANGPT4 GALNT6 PLXDC1 FKBP14 IRGQ MDM4 GK5 MLXIP ANAPC16 GGT6 IRAK4 DSTYK ZFR2 RUNDC1 DFFA SPN MRPL57 SLC4A1 IVD CHTF8 ZKSCAN1 PCYOX1 OPA3 TENM4 MAP1A THEM4 COL27A1 MRI1 TBCK RAB29 SYNPO2L PGAM5 ISY1 PGPEP1 DBT TCF7 CMBL AP3S2 MAU2 TTPAL NCAPD2 ATF6 CCDC142 ZNF264 GIGYF1 TRIM72 POLH VASH1 MINDY2 ZNF570 IFT22 TIPE1 PRELP GATAD1 PSMB2 SDHC GSTM3 NOM1 TXNDC15 FSD2 DDX51 ATCAY CPM ALDH7A1 XPNPEP3 SUGP2 TNRC6B ATG4A EPB41L1 GPR155 SLC31A1 TOP3A TEP1 GFOD2 OGFOD3 LRRC57 TLCD2 ABHD18 JRK FXN TRAF3IP2 SLC12A6 YWHAE CD84 SCIMP ZNF426 GLB1L CLDN19 ORAI2 KRT16 RRP7A CORO2A TNFRSF9 KIAA0930 PAICS ALKBH4 ZNF346 CDHR3 RBM8A GVQW3 ZNF587 NPTXR TSPAN11 RAB3B BLTP3A DHTKD1 ZBTB8A RNF157 TRUB2 GATD1 GNL3L DHODH
Column: media-9.xlsx-GENE_common-Ov_miRNA_EV_7
Caption: the total 64 miRNAs identified, 50 had targets commonly predicted by all three software (**Supplementary Table 7**)

Genes (44): STARD13 ZFYVE1 SLC38A9 LFNG SLC68A1 RREB1 ANKRD33B LRFN2 PCGF6 PCTP SANBR KCNK10 ALPK3 HIC2 USP2 NUP210 MYT1 MFHAS1 CDC37L1 OAZ2 SERTAD3 TNFAIP3 TDG ELOVL6 MXD4 SULT4A1 CGN NATD1 GCNT1 ZSCAN29 SSTR3 FMNL3 MAP3K11 LRRC10B BCL2L14 SEMA4D NIPAL4 ZNF704 TMEM120B ABCC5 DDX54 MSI1 TMPRSS13 RYBP
Column: media-9.xlsx-GENE_common-Ov_miRNA_EV_10
Caption: the total 64 miRNAs identified, 50 had targets commonly predicted by all three software (**Supplementary Table 7**)

Genes (25): AADACL3 EYA1 CAPNS1 PLPP6 VANGL1 LRRK2 INO80D WDR11 TNRC6B ZNF493 WDR5 PLEKHA5 CLCN5 BORA JAG1 SPOP ORMDL1 TXK PPM1D RBMS1 SORCS1 VCL EIF4A2 KCNA2 CAPNS2
Column: media-9.xlsx-GENE_common-Ov_miRNA_EV_12
Caption: the total 64 miRNAs identified, 50 had targets commonly predicted by all three software (**Supplementary Table 7**)

Genes (10): RAB35 SYT5 ELMOD2 EYA1 ZNF697 CGNL1 THRB TGFBR3 CXXC5 CD2AP
Column: media-9.xlsx-GENE_common-Ov_miRNA_EV_13
Caption: the total 64 miRNAs identified, 50 had targets commonly predicted by all three software (**Supplementary Table 7**)

Genes (30): LCORL SYVN1 UTY WASF3 FAT3 TMEM170B ZEB1 SLC1A2 FIGN SLIT2 HOOK3 HS3ST1 SCD PPP2R1B PTPN21 GPR180 ADH1B KPNA4 MIEF1 TP73 SYNJ1 CUX1 ZMAT3 THAP2 USP6NL PHF6 SLK SLC30A7 TRMT9B TFPI
Column: media-9.xlsx-GENE_common-Ov_miRNA_EV_14
Caption: the total 64 miRNAs identified, 50 had targets commonly predicted by all three software (**Supplementary Table 7**)

Genes (9): CEP350 LPGAT1 C8orf34 PNRC1 PPM1K RASSF5 ACSM5 MBNL3 C1orf21
Column: media-9.xlsx-GENE_common-Ov_miRNA_EV_17
Caption: the total 64 miRNAs identified, 50 had targets commonly predicted by all three software (**Supplementary Table 7**)

Genes (6): ENTPD1 GRPEL2 DCT SSBP2 SPIB ZNF880
Column: media-9.xlsx-GENE_common-Ov_miRNA_EV_19
Caption: the total 64 miRNAs identified, 50 had targets commonly predicted by all three software (**Supplementary Table 7**)

Genes (5): ZBTB37 ARF5 GPATCH2L TACSTD2 GTF3C5
Column: media-9.xlsx-GENE_common-Ov_miRNA_EV_22
Caption: the total 64 miRNAs identified, 50 had targets commonly predicted by all three software (**Supplementary Table 7**)

Genes (5): ZBTB20 MON2 UQCRB LRRC49 TRIM9
Column: media-9.xlsx-GENE_common-Ov_miRNA_EV_23
Caption: the total 64 miRNAs identified, 50 had targets commonly predicted by all three software (**Supplementary Table 7**)

Genes (6): DOCK9 ATP8A1 IKZF2 SLC30A7 CUX1 ZNF737
Column: media-9.xlsx-GENE_common-Ov_miRNA_EV_25
Caption: the total 64 miRNAs identified, 50 had targets commonly predicted by all three software (**Supplementary Table 7**)

Genes (31): PARVA EIF3L DNAL1 AMDHD1 SERP1 RMP64 SMG7 RICTOR ZFX PDGFC MBNL3 PLPPR5 PAG1 CREBZF SYNPO KIF5B RNF157 FPGT PCLO GLI3 TTF1 ITPR2 SORBS1 ZBTB24 CHL1 RALGAPB STXBP5L PTBP3 NFATC3 RBM20 DCUN1D3
Column: media-9.xlsx-GENE_common-Ov_miRNA_EV_26
Caption: the total 64 miRNAs identified, 50 had targets commonly predicted by all three software (**Supplementary Table 7**)

Genes (53): GPR161 PPIL2 MYADML2 MAP3K9 PAPLN SLC17A2 TMCO4 KIAA0232 ZBTB8B S100G PRTG IL11 CAV2 USP46 ARMC5 CLOCK IL18R1 CFAP70 CAMK1D ZBTB10 AARS2 DCAF7 PSMG4 EFCAB14 HERC6 FBXO25 MRPL43 HTT GPR107 RREB1 STAT5A FAM168B SELENOS CAMK2A CHID1 RIMKLA KCTD5 UBE2H NFAT5 CCDC47 STX3 EFNA3 TCF4 B3GALT5 BTG2 TPGS2 KIAA1549L EFR3B PTPRT SLC35F1 IKZF2 PADI1 KLK10
Column: media-9.xlsx-GENE_common-Ov_miRNA_EV_31
Caption: the total 64 miRNAs identified, 50 had targets commonly predicted by all three software (**Supplementary Table 7**)

Genes (60): NR3C2 SCGB1D2 PLXDC2 MMP16 SLC26A7 GLG1 TNFRSF9 ZNF236 PARP9 HMGA2 TRIL HYLS1 NAV1 KLHL24 PAK2 MYLK4 USP33 RNF11 PAPOLA TOMM40L FMN1 VEPH1 RHOH PIP4P2 PRKAB2 YIPF1 CPAP MECP2 PPM1L RAB2A HELZ SAMD11 KCNMA1 CNOT6L ZNF365 POLR2M TXLNG NAB1 LETM2 SLC1A6 ANKRD34B FNTB SCUBE3 TOR1AIP1 RNF125 AMOTL1 SRSF1 ZNF649 EXOC5 SMG1 CXCL6 RBMS3 TSC22D1 ZNF451 EFNA5 EN2 TMEM182 CELF2 BNC2 CNTN4
Column: media-9.xlsx-GENE_common-Ov_miRNA_EV_32
Caption: the total 64 miRNAs identified, 50 had targets commonly predicted by all three software (**Supplementary Table 7**)

Genes (46): ZBTB10 ABCC5 GAS7 SMC1A TRANK1 XYLT1 LIN28A ONECUT2 SLK KLF8 ARHGAP28 CDC25A PLEKHA8 SLC35D2 INTS6L ASAP1 FRMD4B SRD5A3 MRS2 IGDCC4 IGDCC3 LIMD2 FRAS1 CDC34 RDX BEND4 WDR37 NRAS TTL CD200R1 AKAP6 HOXA1 ZNF512B PXT1 SALL3 DCAF15 EEF2K ELF4 ZFYVE26 ZNF280B XRN1 MBD2 KCTD21 LIN28B MED28 GGA3
Column: media-9.xlsx-GENE_common-Ov_miRNA_EV_33
Caption: the total 64 miRNAs identified, 50 had targets commonly predicted by all three software (**Supplementary Table 7**)

Genes (21): CCDC186 SH3PXD2A RABGAP1L CHMP7 SHOX ARHGEF17 IBSP POLK RAB23 GATAD2B FOSL2 HAS3 LRCH1 KLF6 ATP2A2 DKK3 NOX4 RBM47 CHST7 CDKL5 ADAM19
Column: media-9.xlsx-GENE_common-Ov_miRNA_EV_36
Caption: the total 64 miRNAs identified, 50 had targets commonly predicted by all three software (**Supplementary Table 7**)

Genes (15): CIPC ZNF480 GDNF FGD4 MAPK9 LDLRAP1 JAKMIP2 CDV3 RMND5A ONECUT2 FYCO1 NFKB1 RORA KCNB1 HYDIN
Column: media-9.xlsx-GENE_common-Ov_miRNA_EV_38
Caption: the total 64 miRNAs identified, 50 had targets commonly predicted by all three software (**Supplementary Table 7**)

Genes (21): MRPL42 SELENOI ADAM23 CACNB4 KCNN3 MITF ZFC3H1 TRIM46 LPP ITPR2 CREBRF TBX15 DEPTOR OVOL1 MYOCD NLGN2 PHF20L1 INSIG2 SLC12A6 SLC26A9 POU2F2
Column: media-9.xlsx-GENE_common-Ov_miRNA_EV_41
Caption: the total 64 miRNAs identified, 50 had targets commonly predicted by all three software (**Supplementary Table 7**)

Genes (12): CD247 ZNF440 GPX2 CFLAR RUNX1 LAMC1 CAMTA1 ZNF207 CCR5 SNX3 SAMD12 EDEM3
Column: media-9.xlsx-GENE_common-Ov_miRNA_EV_43
Caption: the total 64 miRNAs identified, 50 had targets commonly predicted by all three software (**Supplementary Table 7**)

Genes (30): PIGS ZNF704 EXT1 SETD7 DNAJC6 NIT1 ANKRD34C PGAM5 JADE1 NRXN1 ATP6V0A1 NCAM1 PCDHA13 APBA1 PEX13 YPEL5 KAT7 SELENOI VGLL2 PRP4K PCDHA12 CRH PIAS3 CDYL2 TRIP11 PCDHAC2 FAM110B SMC2 ADAMTS5 AP1G1
Column: media-9.xlsx-GENE_common-Ov_miRNA_EV_44
Caption: the total 64 miRNAs identified, 50 had targets commonly predicted by all three software (**Supplementary Table 7**)

Genes (6): TRAF3 KLHL29 UBN2 SCG2 ZFP90 SYCE1
Column: media-9.xlsx-GENE_common-Ov_miRNA_EV_45
Caption: the total 64 miRNAs identified, 50 had targets commonly predicted by all three software (**Supplementary Table 7**)

Genes (14): ARPIN SLC23A2 ASTN1 SESN3 ESYT3 MBNL3 TCF12 NAA30 COL4A4 SLC8A1 EIF5B FOS RIT1 ITGA9
Column: media-9.xlsx-GENE_common-Ov_miRNA_EV_47
Caption: the total 64 miRNAs identified, 50 had targets commonly predicted by all three software (**Supplementary Table 7**)

Genes (55): NAB1 PRKAB2 EFNA5 SERPINB9 TRIL CD8A SP3 CXCL6 SAMD11 YIPF1 TMEM263 RAB2A PAPOLA CPAP RNF11 ARSD BDNF RELCH NR3C2 SCUBE3 CDKN1A KCNMA1 NTAN1 DNAJC10 TMPRSS11B TSC22D1 SMG1 CNTN3 GANC ZNF649 MCU SLC1A6 G3BP1 DERL1 INO80D PARP9 USP44 ZNF483 ANKRD34B MAML2 KLHL6 ZDHHC21 WDR11 PIP4P2 CXCL5 PAK2 STT3A SLC12A6 RASAL2 MIMS1 FNTB PDE3A FGF7 NSUN4 TOMM40L
Column: media-9.xlsx-GENE_common-Ov_miRNA_EV_51
Caption: the total 64 miRNAs identified, 50 had targets commonly predicted by all three software (**Supplementary Table 7**)

Genes (5): IRF4 DCUN1D3 SINHCAF PBX1 HIP1
Column: media-9.xlsx-GENE_common-Ov_miRNA_EV_55
Caption: the total 64 miRNAs identified, 50 had targets commonly predicted by all three software (**Supplementary Table 7**)

Genes (9): APP OPHN1 APH1A CYP4F2 IL22RA2 PAX8 IL24 KIF15 HEMK1
Column: media-9.xlsx-GENE_common-Ov_miRNA_EV_56
Caption: the total 64 miRNAs identified, 50 had targets commonly predicted by all three software (**Supplementary Table 7**)

Genes (17): SH3PXD2A RBM47 TECPR2 YIPF4 MMD RNF44 SLC25A16 TRAK2 ERGIC2 ADAM19 HYCC2 FXR1 PLEKHG3 ZNF287 CFAP263 SGK1 ATP2A2
Column: media-9.xlsx-GENE_common-Ov_miRNA_EV_57
Caption: the total 64 miRNAs identified, 50 had targets commonly predicted by all three software (**Supplementary Table 7**)

Genes (5): CHMP7 OTUD4 PAX3 KCNB1 GYG1
Column: media-9.xlsx-GENE_common-Ov_miRNA_EV_59
Caption: the total 64 miRNAs identified, 50 had targets commonly predicted by all three software (**Supplementary Table 7**)

Genes (18): ASH1L BPNT2 SLC35F5 TMTC1 SLC16A7 CGNL1 ILDR2 SAMD13 GATA5 PCDH7 RAP1B TLCD2 PPM1L ADGRG6 C16orf54 CASK WDR37 SORCS2
Column: media-9.xlsx-GENE_common-Ov_miRNA_EV_61
Caption: the total 64 miRNAs identified, 50 had targets commonly predicted by all three software (**Supplementary Table 7**)

Genes (5): SASH1 DENND6A SEC22C FER DDRGK1
Column: media-9.xlsx-GENE_common-Ov_miRNA_EV_63
Caption: the total 64 miRNAs identified, 50 had targets commonly predicted by all three software (**Supplementary Table 7**)

Genes (10): SSPN PIK3C2A FER SLC39A9 MAX ENPP5 ARHGEF28 RETNLB DCC ADCY1
Column: media-9.xlsx-GENE_common-Ov_miRNA_EV_64
Caption: the total 64 miRNAs identified, 50 had targets commonly predicted by all three software (**Supplementary Table 7**)

Paper: PMC10245807 (part 20 of 20)
